Gene lists read by software from the paper's tables and supplementary files (Rummagene). Names were converted to human gene symbols, whatever the organism studied; row order is not kept.

Genes (25): FGF5 ALDH1A3 PRKAG2 F5 NELL1 UGGT2 TCF7L2 YEATS4 CLIC5 VASP FRS2 HEBP1 EBF1 LYZ A1BG NEDD4L FOXA1 SIGLEC12 KCNJ1 EPHX2 CSMD1 SH2B3 DCC TET2 SLC25A37
Column: v1.xml-Table_1-Gene

Genes (14): ZMAT4 ACY3 PTPRD NEDD4L FGF5 ADRB2 CYP2D6 CHIC2 ADRB1 HFE LRRC15 MOV10 GRK4 SLC25A31
Column: v1.xml-Table_2-Gene

Genes (17): PICALM TANC2 CYP3A5 PLCD3 NPHS1 ABCC9 NUMA1 FUT4 AGTR1 KCNMB1 CACNB2 CACNA1C APCDD1 AGT REN YIPF1 F7
Column: v1.xml-Table_3-Gene

Paper: PMC5990020
